Paper: PMC11614505
Source: Rummagene, which extracts columns of genes from supplementary tables. Genes are given as human symbols even where the study used another organism, and not in the table's order.

Column: CRIM2024-1876178.nxml-Table_4-Laboratory_test_reference_range
Genes (5): PRF1 RAB27A SH2D1A STX11 STXBP2
